Source: Rummagene, which extracts columns of genes from supplementary tables. Genes are given as human symbols even where the study used another organism, and not in the table's order.

Genes (9): CREB1 JUN ATF1 HINFP E4F1 ATF3 PPARG CREM ATF2
Column: pgen.1003652.pdf-2-Transcription

Paper: PMC3715442
